Gene lists read by software from the paper's tables and supplementary files (Rummagene). Names were converted to human gene symbols, whatever the organism studied; row order is not kept.

Genes (1547): AAGAB ABCB7 ABCC2 ABCG8 ABHD15 ABITRAM ABRAXAS2 ABT1 ACAA2 ACACB ACAD8 ACAT1 ACBD6 ACD ACER1 ACER2 ACLY ACOT9 ACTR6 ACTRT3 ACVR1C ADAM17 ADAM22 ADAP2 ADAT1 ADD1 ADGRG7 ADH6 ADIPOR1 ADM5 ADRM1 ADSS2 AEN AFF1 AFG1L AFG3L2 AGFG1 AGL AHCYL1 AIDA AIRIM AKAP11 AKAP17A AKTIP ALDH3A2 ALDH6A1 ALDH9A1 ALG11 ALG12 ALKBH4 AMPH ANGPTL4 ANKRD17 ANKRD24 ANKRD27 ANKRD6 ANKS3 ANP32B AP3S1 AP4E1 AP5B1 APBA3 APEH APH1A APLP2 APOL1 APOL6 AQR ARF3 ARF4 ARFGAP1 ARFIP2 ARFRP1 ARHGAP44 ARHGDIA ARHGEF19 ARHGEF2 ARHGEF7 ARID5A ARK2N ARMC7 ARMCX1 ARMCX3 ARNT ARRDC4 ARSA ARSK ASAH1 ASB1 ASB3 ASCC2 ASL ASPH ASXL1 ASXL2 ATAD1 ATAD2 ATAD2B ATG2B ATG4C ATN1 ATP10A ATP1A2 ATP1B2 ATP5PB ATP6AP1 ATP6V0B ATP6V0E2 ATP6V1E1 ATP6V1E2 ATP6V1H ATPAF2 ATR ATXN3 AUH B3GAT2 B4GALT3 B4GALT5 BABAM1 BAD BAG1 BAG3 BAHD1 BAP1 BARD1 BAZ2A BBLN BBS4 BCL2L12 BCL7B BCR BET1L BEX2 BEX4 BICDL1 BLMH BLTP1 BLTP3B BMP8A BNIP2 BNIP3 BORCS8 BRAF BRDT BRMS1 BSDC1 BUB1 BUD23 BZW2 C10orf88 C11orf24 C11orf71 C15orf40 C18orf21 C19orf18 C19orf25 C1GALT1 C1orf162 C1orf52 C22orf15 C2orf42 C2orf92 C3orf49 C3orf62 C5orf15 C9orf85 CA13 CACNB1 CACUL1 CALCOCO1 CALHM2 CALM3 CALU CAPN8 CAPNS1 CAPRIN2 CAPS CAPZA2 CARD19 CARHSP1 CARNMT1 CASP7 CASS4 CAT CBFB CCDC112 CCDC124 CCDC14 CCDC22 CCDC30 CCDC47 CCDC69 CCDC85B CCDC86 CCDC91 CCNC CCNQ CCNT1 CCR5 CCS CCSAP CCT5 CCT6B CD151 CD180 CD247 CD300A CD47 CD5 CD59 CDC37L1 CDC40 CDC42EP3 CDC7 CDHR3 CDIN1 CDK19 CDK5R1 CDK7 CDNF CDS1 CEACAM19 CEBPD CELF1 CENPE CEP120 CEP126 CEP152 CEP192 CEP290 CEP70 CEP89 CFAP20 CFAP210 CFAP36 CFAP53 CGAS CGGBP1 CHCHD1 CHCHD3 CHCHD4 CHCHD5 CHD6 CHIC1 CHIC2 CHLSN CHMP1B CHUK CIC CLCN2 CLCN7 CLDN15 CLIP4 CLK3 CLOCK CLTC CMSS1 CMTM3 CNOT1 CNOT4 CNPY4 CNTF COA3 COA8 COG2 COG7 COL5A1 COL6A2 COPB2 COPS3 COPS7B COQ5 COQ6 CORO1C COX7A2L COXFA4L3 CPSF6 CRAT CRIM1 CRTAM CRYGN CSGALNACT2 CSK CSKMT CSNK1A1 CSNK1D CSNK1G2 CSNK2A1 CSNK2A3 CSPP1 CSTF1 CTPS1 CTSA CTSB CTSD CTU2 CUL2 CUL4B CWF19L1 CXXC1 CXorf38 CXorf58 CYB561D2 CYB5A CYB5B CYB5R1 CYB5R3 CYBC1 CYP2E1 CYREN CYTH2 DAP3 DAPP1 DCAF10 DCAF16 DCAF7 DCLRE1B DCLRE1C DCTN4 DCUN1D1 DCUN1D4 DCUN1D5 DDB1 DDX10 DDX20 DDX28 DDX52 DDX59 DEAF1 DEDD2 DEF8 DEGS1 DEMA1 DENND1C DENND2C DENND6A DESI2 DFFB DHCR7 DHDH DHFR DHODH DHPS DHRS7B DHX30 DIAPH1 DICER1 DIDO1 DMAC1 DMXL1 DNAI2 DNAJB11 DNAJB2 DNAJC13 DNAJC16 DNAJC21 DNAJC4 DNASE2 DNM1L DNPEP DNTTIP1 DOC2A DOCK9 DPH1 DPH3 DPH5 DPH7 DPP4 DPP9 DR1 DSC2 DTX3L DUSP2 DVL3 DYM DYRK2 DZIP1 E2F6 EBLN2 ECI2 EDEM3 EEIG1 EFCAB10 EFL1 EHD1 EHD3 EIF2B1 EIF2B4 EIF2S1 EIF3B EIF4H EIF6 ELAVL1 ELF4 ELMOD3 ELOA ELP4 EMC7 EMSY ENKUR ENOSF1 ENTPD6 EP400 EPRS1 ERAP1 ERC1 ERCC3 ERCC8 ERGIC3 ERI3 ERMP1 ESS2 ESYT2 ETAA1 ETFBKMT ETFDH EVI2B EXD2 EXOC2 EXOC3 EXOC4 EXOSC2 EXTL2 EZR FABP1 FAF1 FAM114A2 FAM151B FAM168B FAM171A1 FAM177B FAM20A FAM221A FAM228B FAM241B FAM24B FAM32A FAM50B FANCG FANCM FAS FASTKD4 FBXL8 FBXO11 FBXO3 FBXO31 FBXO5 FBXW7 FCHO1 FDX1 FEN1 FER FGFR1 FIP1L1 FIZ1 FKBP1A FLG FLI1 FLT1 FLVCR1 FMR1 FNDC3A FOSL1 FOSL2 FOXK2 FOXN3 FOXO1 FUNDC2 FXN FYTTD1 G0S2 G3BP1 G6PD GABPB2 GAK GALNT2 GALNT4 GALNT6 GALNT7 GANC GAS2 GATAD2A GATC GATD1 GCFC2 GCNA GDAP2 GFI1 GFM1 GGCX GIMAP1 GIMAP2 GIMAP5 GIMAP6 GIN1 GIT1 GLA GM2A GMEB1 GML GNAO1 GNB1 GNG7 GNL3 GNPDA2 GOLGA1 GOLGA3 GOLGA5 GOLGA7 GOLGB1 GOLPH3L GORASP2 GOT1 GPAM GPAT3 GPD1L GPR107 GPR132 GPR174 GPR180 GPRASP1 GPS1 GPX8 GRAMD4 GRHL3 GRN GRPEL1 GRSF1 GSAP GSDME GSE1 GSTO1 GTF2F1 GTF3C5 GTPBP10 GTPBP2 GTPBP4 GTSE1 GUF1 GZF1 H1-4 H2AC11 H2AC20 H2AC8 H2BC14 H3C6 H4C12 HABP4 HAGH HARS2 HAUS3 HAUS8 HAVCR2 HCCS HCFC1R1 HCFC2 HDAC7 HDGF HDLBP HECA HELQ HERC4 HGS HIBADH HIF1A HIF1AN HILPDA HINFP HINT3 HIRA HIVEP1 HIVEP3 HLA-DMA HLA-DRB1 HLA-DRB5 HLF HMGXB3 HNRNPA3 HOXB2 HOXB3 HPF1 HPGD HPRT1 HSD17B4 HSF2 HSPA13 HTATIP2 HTR2B HUS1 HYCC2 IARS2 IDH3G IFI35 IFIT1 IFNAR1 IFTAP IGBP1 IGHMBP2 IL6R ILF3 ILKAP IMPDH1 IMPDH2 INPP5F INSIG1 INSIG2 INTS8 IP6K1 IPO8 IPO9 IPPK IRAK1 IRAK2 IREB2 IRF2 ITGB3BP ITM2B ITPKC ITPRIP ITSN2 IVD JAGN1 JMY JPT2 JRKL KANK2 KANSL1L KANSL3 KATNB1 KCNMB3 KCTD5 KDELR2 KDM2A KDM3A KDM6A KDM7A KDM8 KIAA0319L KIAA0513 KIAA2013 KIF20B KIF3B KIF5B KIZ KLF3 KLHDC1 KLHL12 KLHL18 KLHL24 KLHL27 KLHL32 KLHL42 KLRG1 KNSTRN KPNA4 KRI1 KRT81 LAMTOR1 LAMTOR3 LAP3 LARP1B LAS1L LAT LBR LDAF1 LDB1 LDLRAP1 LEMD2 LEO1 LEPROT LGALS3BP LGALS9 LIMK2 LIN37 LIPC LLPH LMF1 LPIN2 LPP LRBA LRP1 LRRC8C LSM4 LSM5 LSS LTAP1 LTBP3 LTN1 LYRM2 MADD MAGED1 MAGEH1 MAN1B1 MAN2A1 MAP2K3 MAP2K6 MAP3K2 MAP3K21 MAP3K5 MAP3K6 MAP3K7 MAP4K4 MAPK8 MAPKAPK2 MAPKBP1 MAPRE1 MARCHF7 MARCHF9 MARK2 MARS2 MATCAP2 MATR3 MAVS MBD4 MBTD1 MBTPS1 MCEE MCF2 MCOLN2 MCOLN3 MCPH1 MCRS1 MCUB MEAK7 MED1 MED11 MED26 MEF2B MEF2D MEGF9 MEI1 MEMO1 METTL25 METTL3 METTL8 MFF MGME1 MICOS13 MICU1 MIER3 MIGA1 MIMS1 MINK1 MITD1 MKNK2 MKRN2 MLF1 MMACHC MOB3A MOB3C MOB4 MOCS3 MPC1 MPC2 MPHOSPH9 MPRIP MPST MRC1 MRFAP1 MRNIP MRPL10 MRPL14 MRPL15 MRPL20 MRPL3 MRPL30 MRPL34 MRPL4 MRPS23 MRPS24 MRPS27 MRPS30 MRPS33 MSH2 MSLN MT2A MTF2 MTFR1L MTHFD1L MTIF2 MTLN MTMR1 MTMR3 MTMR6 MTNAP1 MTOR MTRF1L MXD1 MXD3 MXI1 MYADM MYL5 MYO15A MYO1G MYO9A MYOM3 MYSM1 N4BP1 NAA38 NAA50 NAA80 NAAA NADK2 NAPB NARS2 NAT1 NAT9 NAXE NBDY NBPF10 NBR1 NCAPH2 NCEH1 NCOA3 NCOR2 NCSTN NDC1 NDRG3 NDUFAF1 NDUFB10 NDUFB5 NDUFB6 NDUFB9 NDUFS6 NDUFV2 NEB NEDD1 NEDD4 NELFA NEMF NENF NEU3 NF1 NFAT5 NFE2L1 NFIC NFKB2 NFRKB NFU1 NINJ1 NINL NIPSNAP2 NIPSNAP3A NIT2 NLRC3 NME7 NOAZFP NOL10 NOL11 NONO NOP14 NPAT NPC1 NPIPB6 NPIPB8 NR1D2 NR2C2AP NR4A2 NSFL1C NTAQ1 NUBP1 NUCB1 NUDT12 NUDT9 NUMB NUTF2 NVL NXF1 OAZ2 OBSCN OCEL1 OGDH OGFOD3 OLA1 OPN3 OSBPL11 OSBPL3 OSBPL9 OSGEP OSGEPL1 OTUD5 OTULINL OXA1L OXCT1 OXSR1 P2RY12 P2RY14 P3H2 P4HTM PABIR3 PABPN1 PAFAH1B1 PAICS PALD1 PAM PANK1 PANK3 PASK PAXIP1 PCBD2 PCCB PCDH18 PCED1B PCIF1 PCMT1 PCMTD1 PCNX3 PCYOX1L PDCD11 PDCD5 PDE4DIP PDE6C PDHB PDIA5 PDIK1L PDK4 PDLIM2 PDPK1 PDS5A PDS5B PDZD2 PECR PEX16 PEX26 PEX39 PFDN4 PGBD1 PGM1 PGS1 PHACTR4 PHAF1 PHAX PHF10 PHF14 PHKA2 PHTF2 PI4K2B PIAS3 PIAS4 PIBF1 PID1 PIGA PIGB PIGO PIGV PIK3C3 PIK3CB PIK3CD PIK3CG PIKFYVE PKMYT1 PKP4 PLAAT3 PLAC8 PLCB2 PLCD1 PLCE1 PLCH2 PLCXD2 PLEKHA3 PLEKHB1 PLK3 PLXNA3 PML PMS2 PNMA1 PNPLA2 PNPLA7 PNPLA8 PNPT1 POFUT3 POLE3 POLL POLR1B POLR1E POLR1F POLR3A POLR3E POP4 POR POU2F1 PP2D1 PPA1 PPARD PPCS PPIP5K2 PPM1B PPM1G PPP1R12B PPP1R3B PPP1R9B PPP2R2D PPP2R5B PPP3CA PPP4R2 PQBP1 PRAG1 PREB PRELID2 PRKG2 PRKRIP1 PRMT7 PROCA1 PROSER3 PRPF19 PRPSAP1 PRSS3 PSEN2 PSMB2 PSMC1 PSMC5 PSMD14 PSMD2 PSMG2 PSRC1 PTGR3 PTP4A2 PTPMT1 PTPN1 PTPN11 PTRHD1 PWWP2A PXMP4 QRSL1 QSER1 R3HDM1 RAB11A RAB14 RAB22A RAB24 RAB27A RAB27B RAB28 RAB5A RAB5B RAB6A RABIF RABL3 RAD1 RALA RALB RANBP9 RAP1B RAP1GDS1 RAPGEF2 RASGRP1 RASL11B RASSF2 RB1CC1 RBBP5 RBBP8 RBCK1 RBL1 RBM12 RBM14 RBM33 RBM7 RBM8A RBSN RCL1 RCOR1 RDH10 RECK REEP4 REEP6 REL REXO2 RFC5 RFFL RFTN1 RFX3 RHBDD3 RHOF RIDA RIOK2 RIOX2 RIPK2 RLIG1 RMDN1 RMDN3 RNASEK RNF139 RNF214 RNF34 RNF6 RNF7 RNFT1 ROBO3 RPAP3 RPEL1 RPF1 RPF2 RPL26L1 RPS6KB1 RPUSD3 RRAGB RRP8 RSPH3 RSRC1 RSU1 RTN3 RTN4 RTRAF RUSC1 RYK S100A13 S1PR2 SAXO6 SCMH1 SCO1 SCOC SDAD1 SDC2 SDF2 SDHB SDHC SDR42E1 SEC24D SEC61A1 SELENOM SELENOO SENP7 SERPINB1 SERPINE1 SERPINH1 SESN3 SETD1B SETD4 SETD7 SF3A1 SF3B4 SFR1 SGCE SGSH SGTB SH2D1A SH3KBP1 SH3PXD2A SHC1 SHISA5 SHLD1 SHPRH SIGLEC8 SIN3B SINHCAF SIRT3 SIVA1 SLAMF1 SLC10A7 SLC11A1 SLC12A4 SLC15A4 SLC16A6 SLC17A5 SLC17A9 SLC22A5 SLC25A13 SLC25A16 SLC25A28 SLC25A38 SLC25A44 SLC25A51 SLC25A53 SLC26A11 SLC26A2 SLC27A5 SLC2A1 SLC2A13 SLC30A9 SLC31A2 SLC35E4 SLC35F2 SLC35F5 SLC35G1 SLC37A3 SLC38A10 SLC39A5 SLC39A9 SLC40A1 SLC41A2 SLC44A1 SLC4A11 SLC66A2 SLC75A1 SLC7A6OS SLFN11 SLK SLMAP SLTM SLX4IP SMAD2 SMARCD1 SMC4 SMIM10 SMIM3 SMIM5 SMIM8 SMPD3 SMTN SMURF1 SMYD3 SNAPC1 SNAPC2 SND1 SNRNP35 SNX4 SOCS5 SORBS2 SP1 SP2 SP4 SPATA13 SPATA6L SPATS2 SPATS2L SPEN SPINK4 SPINT2 SPPL3 SPRYD4 SPTSSA SPTY2D1 SRBD1 SREK1 SRPK1 SRRD SRSF2 SRSF8 SSC4D SSR2 SSR3 ST8SIA4 STAM STARD3 STAT5A STAT5B STAU1 STK25 STK26 STK38L STPG1 STT3A STX12 STX4 STXBP2 STXBP4 SUCLG1 SUDS3 SUMO4 SUN1 SUPV3L1 SUZ12 SV2C SWI5 SYNGR3 SYNPO2 SYPL1 TAF10 TAF12 TAF2 TAF6L TAF8 TAF9B TAGLN TALDO1 TANC2 TAP2 TARBP1 TARS2 TATDN1 TBC1D14 TBC1D4 TBXAS1 TCF3 TCTA TDP2 TENT5C TERF2 TES TESPA1 TFB1M TFIP11 TGDS TGFBRAP1 TGIF1 TGS1 THADA THAP1 THAP6 THBD THEMIS2 THUMPD3 TIAL1 TIGD3 TIGIT TIMM17B TIMM23 TIMM44 TIMM8B TKFC TLK2 TM2D2 TMC6 TMCC1 TMED10 TMED2 TMEM106B TMEM106C TMEM116 TMEM127 TMEM131L TMEM138 TMEM140 TMEM14A TMEM167B TMEM187 TMEM205 TMEM208 TMEM219 TMEM225B TMEM243 TMEM263 TMEM267 TMEM39A TMEM62 TMEM80 TMEM91 TMEM94 TMEM9B TMOD2 TMPRSS3 TMTC3 TMTC4 TMX1 TMX4 TNFAIP1 TNFRSF11B TNFRSF1A TNFRSF1B TNPO1 TNPO2 TNPO3 TOMM22 TOR3A TOX TP53BP2 TRADD TRAF1 TRAFD1 TRAP1 TRAPPC6B TRAPPC9 TRDMT1 TRIM16 TRIM21 TRIM25 TRIM33 TRIM4 TRIM59 TRIM62 TRIP4 TRMT1L TRMT2B TRMT61B TRNT1 TRPC4AP TSACC TSC22D1 TSEN2 TSLIG2 TSPAN4 TSPOAP1 TSSC4 TTBK2 TTC32 TTC38 TUBB2A TUBB6 TUBD1 TUSC2 TUT1 TVP23B TXN2 TXNRD1 UBA2 UBA5 UBALD2 UBE2D1 UBE2D2 UBE2D3 UBE2E3 UBE2H UBE2Q2 UBE2Z UBN1 UBP1 UBXN2B UBXN6 UGCG UGGT1 UHMK1 UHRF1 ULBP1 ULK3 ULK4 UNC119B UNC45A UPF3A UQCC1 UQCC2 URB1 UROD USB1 USF3 USP19 USP20 USP28 USP42 UST UTP4 UTP6 VAMP1 VAMP5 VAPB VBP1 VCP VCPKMT VHL VIRMA VKORC1L1 VMA22 VPS26C VPS33A VPS36 VPS4A VRK1 WASL WDR1 WDR33 WDR36 WDR41 WDR6 WDR64 WHAMM WHRN WIPI2 WNT10B WWC2 WWC3 WWP1 XPR1 XTBD1 YARS1 YEATS4 YIPF4 YKT6 YLPM1 YTHDF2 YTHDF3 YY1AP1 ZBTB16 ZBTB2 ZBTB41 ZBTB44 ZBTB45 ZBTB48 ZBTB7A ZC3HC1 ZCCHC10 ZCCHC17 ZCCHC18 ZCCHC9 ZCRB1 ZCWPW1 ZDHHC12 ZDHHC5 ZFP1 ZFP14 ZFP90 ZFY ZGRF1 ZKSCAN2 ZKSCAN4 ZMAT1 ZMYM1 ZMYM3 ZMYM4 ZNF10 ZNF121 ZNF138 ZNF146 ZNF165 ZNF181 ZNF189 ZNF26 ZNF260 ZNF274 ZNF281 ZNF283 ZNF32 ZNF322 ZNF33B ZNF354C ZNF382 ZNF408 ZNF410 ZNF417 ZNF432 ZNF433 ZNF439 ZNF440 ZNF518A ZNF529 ZNF548 ZNF563 ZNF580 ZNF583 ZNF585A ZNF585B ZNF598 ZNF620 ZNF622 ZNF646 ZNF655 ZNF658 ZNF66 ZNF664 ZNF678 ZNF680 ZNF692 ZNF701 ZNF714 ZNF736 ZNF75D ZNF776 ZNF789 ZNF790 ZNF792 ZNF841 ZNF852 ZNF875 ZNRF2 ZRANB1 ZSCAN10 ZSCAN16 ZSCAN29 ZSWIM6
Column: mmc2.xlsx-WM_CD4_TRM_vs_GM_CD4_TRM-hgnc_symbol

Genes (51): ADAM23 ANKRD55 APOC1 B3GNT7 BHLHE41 C1QA C1QB C1QC CARD10 CD244 CD27 CD4 CD40LG CD8A CD8B CD8B2 CRACR2B CRTAM DBN1 FCGR3B GNLY GZMB IGFBP6 IL12RB1 KCTD12 KLRC1 KLRC2 KLRC3 KLRC4 KLRD1 KLRK1 MAGEF1 MCAM MFN2 MYO6 NKG7 P2RY12 PECAM1 PRSS3 SCX SLC4A3 SLCO2B1 SOX12 STYK1 TMT1A TRAT1 TTC24 TYROBP VSIG4 YBX3 ZEB2
Column: mmc2.xlsx-WM_CD4_TRM_vs_WM_CD8_TRM-original; mmc2.xlsx-WM_CD4_TRM_vs_WM_CD8_TRM-ensembl_gene_id

Genes (52): ADAM23 ANKRD55 APOC1 B3GNT7 BHLHE41 C1QA C1QB C1QC CARD10 CD244 CD27 CD4 CD40LG CD8A CD8B CD8B2 CRACR2B CRTAM DBN1 FCGR3B GNLY GZMB IGFBP6 IL12RB1 KCTD12 KLRC1 KLRC2 KLRC3 KLRC4 KLRC4-KLRK1 KLRD1 KLRK1 MAGEF1 MCAM MFN2 MYO6 NKG7 P2RY12 PECAM1 PRSS3 SCX SLC4A3 SLCO2B1 SOX12 STYK1 TMT1A TRAT1 TTC24 TYROBP VSIG4 YBX3 ZEB2
Column: mmc2.xlsx-WM_CD4_TRM_vs_WM_CD8_TRM-hgnc_symbol

Genes (2199): A1BG AAAS AAMP AAR2 AARS1 AASDH AASDHPPT ABCA1 ABCA7 ABCB7 ABCC1 ABCC4 ABCE1 ABHD10 ABHD13 ABHD15 ABHD3 ABHD4 ABHD5 ABRAXAS2 ACAA1 ACAD10 ACAD8 ACAD9 ACBD4 ACD ACER2 ACO2 ACSF2 ACSF3 ACTMAP ACTR1A ACTR1B ACTR3 ACTR3B ACTR3C ACTR8 ADA ADAM17 ADAMTSL4 ADCY3 ADCY4 ADCY7 ADGRF3 ADGRG5 ADISSP ADM ADNP2 ADRM1 ADSS1 AFAP1L2 AFF4 AGGF1 AGL AGPAT4 AGTPBP1 AHNAK AIRIM AJM1 AKAP1 AKAP17A AKAP5 AKAP8 AKT1 AKT2 ALAS1 ALDH2 ALG1 ALG12 ALKAL2 ALKBH7 ALMS1 AMZ2 ANK3 ANKRD13D ANKRD26 ANKRD36C ANKRD37 ANKRD46 ANKRD52 ANO10 ANO6 ANP32A ANTXR2 AP1G2 AP1S1 AP3M1 AP3M2 AP4M1 AP5Z1 APBA3 APBB1 APOA1 AQP3 AQR ARAF ARF1 ARF3 ARF5 ARFGAP1 ARFGAP2 ARFGEF2 ARFIP2 ARFRP1 ARHGAP30 ARHGAP31 ARHGAP45 ARHGDIA ARHGDIB ARHGEF1 ARHGEF2 ARHGEF39 ARHGEF7 ARID5A ARL13B ARL2BP ARL5B ARMC5 ARMCX5 ARMCX6 ARMH3 ARPC1B ARPC5L ARRDC1 ARSA ARSG ASB13 ASB7 ASB8 ASCC2 ASH2L ASMTL ASPHD2 ASXL1 ATF2 ATF3 ATF6 ATG10 ATG101 ATG13 ATG14 ATG2A ATP1A1 ATP1B2 ATP5F1E ATP5PF ATP6V0D1 ATP6V0E2 ATP6V1E2 ATP6V1G1 ATPAF2 ATR ATXN1L ATXN7L1 ATXN7L2 ATXN7L3 AUH AVPI1 AXIN1 AZI2 B2M B3GNT7 B4GALT1 B4GALT3 B4GALT7 BABAM2 BACC1 BAG1 BAG2 BAG3 BAG4 BAIAP2L1 BANP BBC3 BBIP1 BBS12 BCAS3 BCKDHB BCKDK BCL2L1 BCL2L11 BCL6 BCL7B BCLAF3 BCR BDH2 BEST4 BHLHE40 BICD2 BICDL1 BICRA BIRC6 BLOC1S6 BLTP3A BLVRB BMI1 BMP8A BORCS6 BPNT1 BRAT1 BRCC3 BRWD1 BSCL2 BSG BTBD9 BTG2 BTG3 BTN2A1 BTN3A1 BTN3A3 BUD23 BZW2 C11orf21 C15orf62 C18orf54 C19orf73 C1orf159 C1orf50 C3orf38 C5orf22 C5orf34 C6orf120 C8orf76 C9orf72 CA7 CAB39L CACNA2D2 CACNB1 CACNB2 CACNB3 CALHM6 CAMK2G CAMKK2 CAMTA2 CAND1 CAPN15 CAPN2 CAPZB CARD10 CARD8 CARNS1 CASK CASTOR2 CASZ1 CAVIN1 CBL CBLB CBLL1 CCAR2 CCDC107 CCDC124 CCDC127 CCDC141 CCDC157 CCDC28B CCDC57 CCDC71L CCDC77 CCDC85B CCDC86 CCDC92 CCL20 CCNI CCNT1 CCP110 CCR6 CCR7 CCRL2 CCS CCT8 CD101 CD200R1 CD244 CD247 CD28 CD4 CD40 CD40LG CD47 CD6 CD72 CD79B CD83 CDAN1 CDC73 CDCA4 CDCA7L CDK16 CDKAL1 CDKL3 CDKN2D CDS1 CELF1 CENPK CENPQ CENPT CENPV CEP170B CEP192 CEP41 CEP43 CEP44 CEP76 CEP85L CEP97 CERK CERS2 CFAP20 CFAP298 CFAP36 CFAP418 CFAP97 CGAS CGGBP1 CGRRF1 CHAC2 CHCHD5 CHI3L2 CHIC1 CHLSN CHMP3 CHMP6 CHTF18 CIMAP1B CIP2A CKLF-CMTM1 CKS1B CLCC1 CLCF1 CLCN3 CLIP4 CLP1 CLPP CLPTM1 CMPK2 CMTM1 CMTM3 CNIH1 CNOT6 CNOT8 CNPPD1 CNST COASY COG2 COG4 COPA COPG1 COPS2 COPS3 COPS7B COPZ1 COQ8B COX10 COX11 COX15 COX18 COXFA4L3 CPLANE1 CPOX CPSF3 CPT2 CRACR2B CREB3 CREBZF CREM CRKL CRTAM CRTC3 CRY1 CRY2 CRYBG1 CRYZ CSAD CSDE1 CSF1 CSNK1D CSNK1G2 CSNK1G3 CSNK2A3 CSRNP1 CSRP1 CTBS CTC1 CTDSP2 CTDSPL CTLA4 CTNNAL1 CTNNBL1 CTSD CUL2 CUL3 CUL7 CXCL16 CXCL2 CXCL3 CXCL8 CXorf58 CYB561 CYB561D2 CYB5R3 CYBA CYBC1 CYGB CYP20A1 CYP51A1 CYTH1 DAGLB DALRD3 DBNL DCAF1 DCAF12 DCAF17 DCAF5 DCK DCLRE1B DCP1A DCTD DCTN1 DCTN5 DDA1 DDIT4 DDRGK1 DDX23 DDX27 DDX54 DDX60 DEF6 DEGS1 DELE1 DENND1C DERA DERL1 DESI1 DESI2 DEXI DHCR7 DHFR2 DHRS13 DHRS7B DHRS9 DHX58 DIAPH1 DICER1 DIPK1A DIS3L2 DISP1 DLGAP4 DMAP1 DMC1 DMKN DMRTA1 DNAAF10 DNAAF2 DNAJA2 DNAJA4 DNAJB9 DNAJC11 DNAJC27 DNAJC5 DNASE1 DNASE1L2 DNPEP DOCK10 DOCK2 DOHH DOK4 DOP1A DOP1B DPEP2 DPF2 DPH1 DPH7 DPM2 DPP3 DPP7 DPY19L1 DRC2 DRC9 DSE DSN1 DTHD1 DTX3 DUS2 DUS3L DUSP10 DUSP11 DUSP12 DUSP2 DUSP28 DUSP3 DUSP4 DUSP6 DUSP7 DYM DYNC2I1 DYNC2I2 DYRK2 DZANK1 E2F3 E2F4 E2F6 E4F1 ECD ECSIT EDA2R EDARADD EDC3 EEF2KMT EFHC1 EFHD2 EFTUD2 EGFL6 EGLN2 EGR3 EHBP1 EHD1 EID2B EID3 EIF1B EIF2AK4 EIF2D EIF2S2 EIF3J EIF3L EIF4A1 EIF4A3 EIF4H ELAPOR1 ELF4 ELK3 ELL ELMO2 ELMOD3 ELP4 EMC1 EMD EMSY ENC1 ENGASE ENO3 ENOSF1 ENTPD6 EOMES EPC1 EPC2 EPDR1 EPG5 EPHX3 EPS15L1 EPS8 ERAP1 ERCC3 ERCC6 ERG28 ERGIC1 ERI3 ERLIN1 ERO1B ERRFI1 ESS2 EXO5 EXOC2 EXOC5 EXOC7 EXOC8 EXOSC10 EXOSC2 EXT2 EXTL3 EZR F2RL2 FABP3 FADD FAM110C FAM114A2 FAM120AOS FAM120C FAM131B FAM135A FAM161B FAM171A1 FAM32A FAM50B FAM53B FAM53C FAM76B FARP2 FARS2 FASTKD4 FASTKD5 FBXL20 FBXL4 FBXL5 FBXO28 FBXO36 FBXO42 FBXW5 FCGR3B FCHO1 FCHSD1 FEM1C FERMT3 FERRY3 FGD3 FGFRL1 FHIP2A FIZ1 FKBP10 FKBP8 FKRP FLCN FLI1 FLNB FLYWCH1 FLYWCH2 FNDC3A FOLR2 FOS FOSB FOXO1 FOXO3 FPGT FRAT1 FRAT2 FRMD4B FRMD8 FRS2 FRYL FSD1L FTO FTSJ3 FUCA2 FUT8 FUZ FXYD7 FYTTD1 G0S2 G2E3 G6PD GABPA GADD45B GALC GALK2 GALM GALNT2 GALNT4 GALT GANAB GANC GARS1 GART GATA3 GATC GATM GBGT1 GBP4 GCSH GDE1 GDI1 GDI2 GDPD5 GEMIN5 GEMIN8 GET3 GET4 GFAP GFM1 GFPT1 GFPT2 GGA1 GGA2 GGH GID4 GID8 GIMAP5 GIMAP8 GIN1 GIT1 GLB1L GLE1 GLIS1 GLMP GLOD4 GLUL GLYCTK GMFG GML GMPPB GMPR2 GMPS GNB2 GNB4 GNE GNL3 GNPDA2 GOLGA1 GOLGA3 GOLGA4 GOLGA6L9 GOLM2 GOPC GORASP1 GOT1 GOT2 GP1BA GPAT3 GPATCH3 GPCPD1 GPD1L GPN2 GPR132 GPR137 GPR160 GPR18 GPR180 GPR25 GPR35 GPR63 GPR65 GPR82 GRAMD4 GRINA GRK2 GRK5 GRK6 GRPEL2 GRSF1 GRWD1 GSAP GSKIP GTF2A1 GTF2E2 GTF2H3 GTF3C1 GTF3C2 GTF3C3 GTPBP1 GTPBP2 GTPBP4 GTPBP6 GUK1 GUSB GYPC H1-10 H1-2 H1-3 H1-4 H1-5 H2AC11 H2AC16 H2AC17 H2AC7 H2AC8 H2AJ H2BC15 H2BC5 H3C1 H4C1 H4C16 HAGH HASPIN HAUS3 HCCS HCFC1R1 HDAC3 HDAC5 HDAC7 HDGFL2 HDIP1 HEATR6 HEG1 HGS HHAT HHEX HIF1A HINT2 HIPK2 HIRA HIVEP2 HMBOX1 HMG20A HMGB1 HMGN2 HMGN3 HMGXB4 HNRNPA0 HOXB3 HPCAL1 HPDL HPF1 HPSE HSD17B10 HSDL1 HSF2 HSF4 HSH2D HSP90AB1 HSPB1 HSPBAP1 HSPD1 HSPH1 HTATIP2 HTT HUS1 HYAL1 HYCC2 ICAM2 ICAM3 IDH3A IDS IDUA IER2 IFI35 IFI44 IFI6 IFNG IFRD2 IFT122 IFT27 IFT52 IFT57 IFT74 IGFBP3 IGSF8 IL10 IL12RB1 IL15RA IL18R1 IL2RB IL4 IL6R ILDR2 ILKAP IMP3 IMPA2 INO80E INPP5K INPPL1 INSIG1 INTS1 INTS11 INTS5 INTS8 INTS9 IPO5 IPO7 IPO8 IPO9 IQGAP1 IRAK1BP1 IRAK4 IRF4 IRF5 IRF7 IRGQ ISG20L2 ISOC2 ITFG2 ITGA6 ITGB2 ITGB3BP ITGB7 ITK ITPR1 IVNS1ABP JAG2 JAK2 JAZF1 JOSD1 JOSD2 JUN JUNB JUND KANK1 KANSL2 KANSL3 KARS1 KAT7 KATNA1 KATNIP KBTBD6 KBTBD7 KCNA3 KCNAB2 KCNJ5 KCNN4 KCTD12 KCTD20 KCTD5 KDM3A KDM5B KDM7A KIAA0586 KIAA1191 KIAA1586 KIF13B KIF22 KIF3A KIFAP3 KIFC2 KLC4 KLF10 KLF2 KLF4 KLF5 KLHDC3 KLHL24 KLHL5 KPNA3 KRABD2 KRI1 KRT85 KTI12 L1CAM L3MBTL1 L3MBTL2 LAMP3 LAMTOR4 LANCL3 LAPTM5 LARP4 LAS1L LCMT2 LDHB LDLR LDLRAP1 LEAP2 LEKR1 LEMD3 LEPROTL1 LFNG LGALS9 LIAS LIMD2 LIME1 LINS1 LIPT2 LITAF LLPH LMAN1 LMAN2L LMBR1L LMNB1 LOC728392 LONP1 LPAR5 LRFN4 LRP10 LRP5 LRR1 LRRC41 LRRC42 LRRC59 LRSAM1 LRTM3 LSM14B LSM4 LSS LTBP2 LTO1 LTV1 LUC7L3 LY75 LYAR LYPLA1 LYPLA2 LYSMD4 LZTS2 MAD2L1 MADD MAEA MAGEF1 MALSU1 MAMDC4 MAN1A2 MAN1B1 MANEA MAP1LC3A MAP2K3 MAP2K5 MAP2K7 MAP3K11 MAP3K3 MAP3K4 MAP3K7 MAP3K8 MAP4K5 MAPK13 MAPKBP1 MARCKSL1 MARS2 MAST4 MASTL MAU2 MAVS MAX MAZ MBD5 MBD6 MBTPS1 MCFD2 MCM4 MCM6 MCOLN1 MCPH1 MCRS1 MCTP2 MCU MCUB ME1 MED12 MED21 MED24 MED26 MED27 MED28 MED6 MEGF11 MEGF6 MEST METRNL METTL16 METTL25 METTL3 METTL4 MFAP3 MFN2 MFNG MFSD11 MFSD2A MGAT2 MGAT5 MIA3 MID2 MIEF1 MIIP MIMS1 MKRN2 MMUT MOB1B MOB3A MOCS3 MORC2 MORC3 MORC4 MORF4L1 MPDU1 MPG MPHOSPH8 MPHOSPH9 MPP2 MPST MPV17 MPZL1 MR1 MRPL35 MRPL37 MRPL38 MRPL4 MRPL40 MRPL41 MRPL42 MRPL43 MRPL44 MRPL55 MRPS18A MRPS27 MRPS30 MRPS31 MRS2 MRTO4 MSC MSL3 MSN MT2A MTCH1 MTERF3 MTERF4 MTF1 MTFMT MTFR1L MTHFD1 MTHFD2 MTM1 MTMR4 MTMR6 MTNAP1 MTO1 MTREX MTRF1L MTRR MTURN MUL1 MUS81 MVB12B MVD MVP MXD1 MXD4 MYADM MYBBP1A MYCBP MYH7B MYL4 MYO1G MZF1 NAA16 NAA50 NAAA NACAD NADK NADK2 NAGPA NAGS NAMPT NAP1L5 NAPA NAPB NAT1 NAXE NCAPD2 NCAPG2 NCAPH2 NCBP3 NCK2 NCKIPSD NCOA2 NCOA3 NCOA5 NDC1 NDC80 NDEL1 NDRG1 NDUFA1 NDUFA7 NDUFAF3 NDUFAF6 NDUFV2 NECAP2 NEDD4 NEDD9 NEK5 NEK8 NELFA NELL2 NEMP1 NF2 NFATC1 NFATC3 NFE2L1 NFE2L3 NFIL3 NFKB2 NFKBID NFKBIZ NFXL1 NFYA NHERF1 NICOL1 NIF3L1 NIPA2 NIPSNAP2 NKAPD1 NKIRAS1 NKIRAS2 NLRP1 NMUR1 NOAZFP NOB1 NOC3L NOD2 NOL8 NOM1 NOP14 NOP53 NOTCH2 NPAT NPC1 NPIPB4 NPTN NPTXR NQO2 NR1D1 NR4A1 NR4A2 NRBP1 NRF1 NRIP1 NSD3 NSDHL NSMCE2 NSUN3 NT5DC3 NTMT1 NUCB1 NUCB2 NUDT15 NUDT16 NUDT3 NUF2 NUMA1 NUP133 NUP210 NUP37 NUP43 NUP58 NUP85 NUP98 NVL NXF1 NXPE3 NXT2 OAS3 OAZ2 ODF2 OGDH OLA1 ORMDL3 OSBPL3 OSBPL7 OSBPL8 OSTM1 OTOF OTUD4 OTULIN OTULINL OXLD1 OXSR1 P2RX6 P2RY10 P2RY8 PABPC1L PACC1 PAFAH1B1 PAFAH1B3 PAGE2B PAGE5 PAGR1 PAIP1 PAK2 PALS1 PANK3 PAPOLA PARP12 PASK PATL2 PBX3 PBXIP1 PCBP2 PCCB PCDH9 PCGF1 PCIF1 PCMT1 PCNA PCYT2 PDCD2 PDCL3 PDIK1L PDK2 PDP1 PDRG1 PDS5B PDSS2 PEA15 PELI1 PELI2 PELI3 PELO PER1 PEX12 PEX14 PEX16 PFKFB3 PFN4 PGAP2 PGBD2 PGGT1B PGM2 PGM2L1 PGM3 PHAF1 PHC3 PHF19 PHF21A PHF23 PHKA2 PHLDA1 PHLDA3 PHTF2 PI4KB PIAS3 PIAS4 PICALM PIGO PIGQ PIGU PIGV PIK3AP1 PIKFYVE PIP4P2 PITHD1 PKM PLA2G7 PLAGL1 PLAUR PLB1 PLCD1 PLCG2 PLCL1 PLCXD2 PLD3 PLD4 PLEKHA1 PLEKHB2 PLEKHF2 PLEKHG2 PLEKHG3 PLEKHM2 PLGLB1 PLGLB2 PLK2 PLOD3 PLS1 PLXNB2 PM20D2 PMAIP1 PMM1 PMVK PNISR PNMA1 PNN PNO1 PNP PNPLA2 PNPLA4 POC5 POFUT3 POLA1 POLD2 POLE3 POLL POLR1E POLR2B POLR2C POLR2H POLR3B POLR3D POR PPAN PPARA PPAT PPCDC PPDPF PPID PPIH PPIP5K1 PPM1D PPM1G PPM1J PPME1 PPP1CC PPP1R14D PPP1R15A PPP1R15B PPP1R37 PPP2R1A PPP2R1B PPP2R5D PPP3CC PPP4C PPP6R1 PPP6R2 PPRC1 PRCC PRCP PRDX1 PREP PRF1 PRKAB1 PRKAB2 PRKCH PRKCQ PRKCZ PRORP PROSER1 PRPF19 PRPF6 PRR14 PRR5L PRRC1 PRSS21 PRSS3 PRUNE1 PSD PSMD10 PSMD2 PSMD3 PSMD8 PTBP1 PTBP2 PTGER2 PTGER4 PTGES2 PTMA PTOV1 PTPA PTPN9 PWWP2B PXYLP1 PYGB PYGO2 QARS1 QRFPR QTMAN QTRT1 R3HCC1 R3HDM4 RAB11FIP1 RAB11FIP4 RAB14 RAB1B RAB29 RAB35 RAB37 RAB3D RAB40C RAB4A RAB5C RAB8B RABGAP1 RABL2B RABL3 RAC2 RAD1 RAD23B RAD51B RAD51C RAF1 RALY RANBP3 RANGAP1 RAP1A RAPGEF5 RARS1 RASA3 RASA4B RASD1 RASGEF1A RASSF5 RBBP5 RBBP8 RBKS RBL1 RBM11 RBM12 RBM15 RBM25 RBM38 RBM4 RBM42 RBM7 RBMXL1 RCAN2 RCBTB1 RCBTB2 RCL1 RCOR1 RDH14 RDX REC8 RECQL REEP4 REL RELA RELCH REPS1 REX1BD REXO1 RFC5 RFFL RFTN1 RFWD3 RFX5 RFX7 RGS18 RGS19 RHBDD3 RHEB RHNO1 RHOF RHOG RHOT2 RIGI RILPL2 RIMOC1 RIMS3 RINT1 RIPK2 RITA1 RLIM RLN1 RMC1 RMP64 RNASEK RNF10 RNF114 RNF115 RNF121 RNF126 RNF138 RNF185 RNF19B RNF214 RNF24 RNF25 RNF26 RNF38 ROBO3 RPE RPEL1 RPF1 RPL18A RPL35 RPL7 RPN1 RPS6KA2 RPS6KB1 RPS6KB2 RPS6KC1 RRAGA RRAS2 RRM1 RRP1 RRP12 RRP1B RRP7A RRS1 RSBN1 RSL1D1 RTF2 RTL8B RTRAF RUSC1 RUSF1 RWDD2A RYR1 S1PR1 SAE1 SAMD4B SAMHD1 SAMM50 SAMTOR SAXO6 SBF1 SC5D SCAF1 SCAI SCAMP1 SCAMP2 SCAMP4 SCAND1 SCAP SCFD2 SCIMP SCRN2 SCX SCYL1 SCYL2 SCYL3 SDC4 SDF2 SDF4 SDHAF1 SEC16A SEC22A SEC24A SEC24B SEC24D SEC31A SEC61A1 SELENOI SELENOM SELENOP SELENOS SELENOT SELL SEPHS1 SEPSECS SEPTIN1 SERINC3 SERPINB1 SERPINE2 SERPINH1 SERTAD1 SESN1 SESN3 SETDB2 SETMAR SF1 SF3A2 SF3B4 SFXN5 SGF29 SGK1 SGO2 SGPL1 SGSH SGTB SH2B3 SH2D3A SH2D3C SH3BP5 SH3GLB1 SH3TC1 SHC1 SHFL SHISA4 SHISA5 SHKBP1 SHQ1 SIAH2 SIK3 SIL1 SIPA1 SIPA1L1 SIPA1L3 SIVA1 SKI SKP2 SLA2 SLAIN1 SLAMF1 SLAMF8 SLBP SLC10A3 SLC10A7 SLC14A2 SLC16A11 SLC16A3 SLC16A7 SLC22A15 SLC22A23 SLC23A2 SLC25A13 SLC25A16 SLC25A23 SLC25A29 SLC25A3 SLC25A30 SLC25A35 SLC25A38 SLC25A39 SLC25A4 SLC25A51 SLC27A4 SLC2A13 SLC30A5 SLC31A2 SLC33A2 SLC35A2 SLC35A3 SLC35B2 SLC35B3 SLC35C1 SLC35D1 SLC38A1 SLC38A5 SLC39A3 SLC39A6 SLC3A1 SLC40A1 SLC41A2 SLC4A3 SLC5A3 SLC61A1 SLC66A2 SLC67A1 SLC75A1 SLC9A6 SLC9B2 SLCO3A1 SLFN14 SLX4IP SMAD2 SMAD4 SMARCAL1 SMC4 SMCHD1 SMG5 SMG6 SMG8 SMIM19 SMIM30 SMPD1 SMPD2 SMS SMYD2 SMYD5 SNAI3 SNAP29 SNAPC2 SND1 SNED1 SNRPA SNRPB SNRPD2 SNTB1 SNX17 SNX18 SNX20 SNX30 SNX6 SOAT2 SOCS2 SOCS3 SORBS3 SOS2 SOX12 SP4 SPAG1 SPAG16 SPAG4 SPAG5 SPAG9 SPAST SPATA20 SPATS2 SPATS2L SPDYE16 SPDYE2 SPICE1 SPIN2B SPIRE2 SPOCK2 SPOUT1 SPRED1 SPRED2 SPRTN SPRYD3 SPTBN1 SPTSSA SPTY2D1 SRD5A1 SREBF2 SRF SRGAP3 SRRM2 SRRT SS18L1 SSH2 SSR3 ST13 ST3GAL1 ST3GAL3 ST6GALNAC4 ST6GALNAC6 ST7L STAM STARD7 STAT3 STIM1 STIP1 STK40 STRIP1 STUB1 STX11 STX6 STYK1 STYX SUCLG1 SUCO SUFU SUGP2 SUGT1 SULT1A2 SUMF1 SUN2 SUPT6H SVIL SYCE1L SYMPK SYNCRIP SYNGR2 SYNPO2 TAF1B TAF1L TAF6 TAFA2 TALDO1 TAPBPL TARS1 TARS2 TASOR2 TATDN3 TBC1D1 TBC1D10C TBC1D14 TBC1D17 TBC1D22B TBC1D32 TBC1D4 TBL1X TCEAL3 TCEAL9 TCF7 TCOF1 TCP1 TDP1 TDP2 TEC TECPR1 TEDDM1 TENT4A TENT5C TEPSIN TERF2IP TESK1 TESPA1 TEX54 TFE3 TFIP11 TFRC TGFA TGFBR3 TGFBR3L THAP3 THAP7 THBS1 THBS3 THEM6 THOC3 THOC5 THTPA THYN1 TIFA TIGIT TIMM17B TIMM44 TIPRL TJAP1 TKFC TLCD5 TLK2 TLN1 TLR6 TM9SF2 TM9SF4 TMBIM1 TMCC1 TMCO4 TMED4 TMED8 TMEM109 TMEM11 TMEM115 TMEM120A TMEM126A TMEM127 TMEM129 TMEM134 TMEM138 TMEM143 TMEM156 TMEM176A TMEM184B TMEM209 TMEM223 TMEM234 TMEM254 TMEM263 TMEM273 TMEM41A TMEM64 TMEM68 TMEM79 TMEM87B TMEM9 TMEM94 TMF1 TMLHE TMPPE TMSB4X TMTC2 TMX3 TNFAIP1 TNFAIP3 TNFRSF25 TNFRSF9 TNFSF4 TNNC1 TNPO1 TNPO2 TNPO3 TOGARAM1 TOM1 TOMM34 TOX TP53BP2 TP53INP1 TP53RK TPCN1 TPP1 TPP2 TPRG1L TRABD TRADD TRAF2 TRAF3IP2 TRAF6 TRAF7 TRAK2 TRAP1 TRAPPC11 TRAPPC2L TRAPPC6A TRAPPC6B TRAT1 TRDMT1 TRIB2 TRIB3 TRIM17 TRIM52 TRMT10A TRMT44 TRPC1 TRPS1 TRPT1 TRRAP TSC1 TSNARE1 TSPAN14 TSPAN17 TSPOAP1 TSPYL2 TSPYL4 TSR2 TSSC4 TTBK2 TTC24 TTC32 TTC33 TTLL1 TTLL7 TTPAL TUBA1B TUBB4B TUBGCP3 TUBGCP4 TUBGCP6 TULP3 TULP4 TUT1 TVP23C TWF2 TXNL1 TXNRD1 TXNRD2 U2AF1L4 UBA7 UBAC2 UBAP1 UBE2D3 UBE2E1 UBE2F UBE2G1 UBE2G2 UBE2H UBE2J1 UBE2N UBE2Q1 UBE2Q2 UBE3B UBP1 UBQLN1 UBR4 UBTD2 UBXN8 UCKL1 UFD1 UFSP2 UHMK1 UIMC1 ULBP2 ULK2 UNC45A UNC5CL UPK2 UQCRFS1 URB1 USB1 USP19 USP28 USP34 USP36 USP37 USP39 USP43 USP46 USP49 USP5 USPL1 UTP4 UVRAG VAC14 VAMP8 VASP VAV1 VCF1 VCP VEGFB VILL VIPAS39 VIRMA VMAC VPS13B VPS26C VPS29 VPS33A VPS33B VPS35L VPS37A VPS37B VPS41 VPS54 VSIG1 VSIG2 VSIR VTI1A VTI1B WAPL WARS2 WASHC4 WASL WBP1 WDCP WDFY2 WDR1 WDR18 WDR25 WDR3 WDR5 WDR53 WDR54 WDR59 WDR6 WDR7 WDR89 WDR91 WHRN WIPI1 WIPI2 WNT1 WRNIP1 WSB2 XK XPNPEP1 XPO6 XPOT XRCC1 XTBD1 YARS1 YDJC YEATS2 YIPF1 YIPF2 YIPF3 YIPF5 YJU2 YKT6 YPEL2 YRDC YTHDF1 YTHDF2 YWHAG YY1AP1 ZBED1 ZBTB2 ZBTB26 ZBTB32 ZBTB42 ZBTB45 ZBTB49 ZBTB5 ZC3H12A ZC3H14 ZC3H6 ZC3HAV1 ZC3HC1 ZCCHC14 ZDHHC18 ZDHHC21 ZDHHC24 ZDHHC5 ZDHHC6 ZDHHC8 ZDHHC9 ZFAND2B ZFP36 ZFP41 ZFYVE19 ZFYVE27 ZGRF1 ZHX2 ZIK1 ZKSCAN3 ZKSCAN4 ZMIZ2 ZMPSTE24 ZMYM2 ZMYM4 ZNF121 ZNF134 ZNF138 ZNF14 ZNF143 ZNF155 ZNF160 ZNF17 ZNF175 ZNF182 ZNF184 ZNF211 ZNF224 ZNF227 ZNF253 ZNF256 ZNF268 ZNF274 ZNF281 ZNF283 ZNF3 ZNF304 ZNF32 ZNF322 ZNF331 ZNF34 ZNF362 ZNF394 ZNF407 ZNF410 ZNF439 ZNF44 ZNF445 ZNF449 ZNF451 ZNF470 ZNF483 ZNF493 ZNF507 ZNF511 ZNF513 ZNF518B ZNF524 ZNF525 ZNF527 ZNF547 ZNF549 ZNF557 ZNF558 ZNF563 ZNF566 ZNF570 ZNF575 ZNF580 ZNF581 ZNF583 ZNF592 ZNF597 ZNF607 ZNF615 ZNF627 ZNF630 ZNF641 ZNF646 ZNF672 ZNF689 ZNF699 ZNF700 ZNF709 ZNF724 ZNF736 ZNF737 ZNF75D ZNF764 ZNF782 ZNF785 ZNF805 ZNF879 ZNF91 ZNFX1 ZNG1F ZPR1 ZSCAN18 ZSCAN22 ZSCAN25 ZSCAN9 ZUP1 ZYG11B
Column: mmc2.xlsx-WM_CD8_TRM_vs_GM_CD8_TRM-original; mmc2.xlsx-WM_CD8_TRM_vs_GM_CD8_TRM-ensembl_gene_id

Paper: PMC9804143 (part 5 of 7)
